Paper: PMC12243447
Source: Rummagene, which extracts columns of genes from supplementary tables. Genes are given as human symbols even where the study used another organism, and not in the table's order.

Column: VDE-36-401-s002.xlsx-cAD_common_vs_Healthy-Common_upregulated_genes
Genes (159): ARHGDIB CCR5 ANKRD9 PLEKHD1 MPEG1 C1QA CRISPLD2 NCAN P2RY12 CD180 F3 CCR1 NFKBID IGFBP5 VTN IL2RG BIN2 HCLS1 TBX18 XG PARVG NCKAP1L FGL1 PODNL1 F13A1 LAPTM5 LRRC25 MYO1A CHRDL1 METTL22 SLC35F4 SPP2 IKZF1 C1QC DAPP1 LPAR3 MSR1 CD163 CD48 TFPI2 ALDH3A1 FMO2 MT-CO1 CYTH4 TAGAP CTSH CHRNB4 TBXAS1 ANGPTL7 HAVCR1 CACNA1I LYN GNA15 PYCARD CAMKV SERPING1 C7 IL10RA FCMR SRPX2 TLR1 ICAM3 TRIM34 CD68 LY86 C1QB MYO1F FZD2 SEPTIN14 FREM1 SASH3 FGFR2 MRC1 VIT BAMBI ADORA3 CD36 ID4 ITGB2 CX3CR1 KCNH6 CDH9 MRGPRD SAMSN1 NFAM1 TMIE CD86 LTB LVRN THBS2 EBF2 CSF1R CDA MT-ND6 SLC2A5 CASP12 ADGRD1 POSTN ISM1 CYBB IL18 TPBGL VSTM5 HK2 BPI CD53 XDH SELPLG C5AR1 CLDN11 SPI1 PLAAT4 FMO3 ALOX5AP EGFR NEIL1 RGS18 APOD DRAM1 INPP5D GPX2 GHRH DRC10 ITGAM CRLF1 NCF4 ALDH1A3 EVI2B ADM5 PLEK C3AR1 GJD2 FABP3 THBS4 CTSC AIF1 CLXN PPM1J CD74 VSIG4 PTPRC LGR6 HVCN1 SLC38A5 CTSS WFDC1 MILR1 IRAK4 GABRD ADA2 BCO2 C3 JAML FOXS1 CASP4 FCGR1A MT-ND5 BTK MEOX1

Column: VDE-36-401-s004.xlsx-Sheet1-CREB_signalling_in_neurons
Genes (25): GABRD ID4 CD86 GNA15 CCR5 IRAK4 LYN TLR1 LPAR3 EGFR CYBB P2RY12 CSF1R ADORA3 CX3CR1 ADGRD1 IL18 CCR1 C3AR1 FGFR2 FZD2 C5AR1 ITGB2 PYCARD CACNA1I
